Paper: PMC12474968
Source: Rummagene, which extracts columns of genes from supplementary tables. Genes are given as human symbols even where the study used another organism, and not in the table's order.

Column: 41598_2025_Article_17114.nxml-Table_2-Gene
Genes (8): ACTA2 CDH2 COL1A1 COL3A1 FN1 GAPDH SLIT2 VIM
